Gene lists read by software from the paper's tables and supplementary files (Rummagene). Names were converted to human gene symbols, whatever the organism studied; row order is not kept.

Genes (112): A1BG, A2M, ADIPOQ, AFM, AFP, AGT, AHSG, ALB, AMBP, ANPEP, APOA1, APOA2, APOA4, APOB, APOC1, APOC2, APOC3, APOD, APOE, APOH, APOM, ATRN, AZGP1, BCHE, C1QB, C1QC, C1R, C1S, C2, C3, C4A, C4B, C5, C6, C7, C8A, C8B, C9, CFB, CFD, CFH, CFHR1, CFHR2, CFI, CLEC3B, CLU, COL1A1, COL6A3, CP, CPN1, CPN2, ECM1, F10, F12, F13B, F2, F5, FBLN1, FCN3, FGA, FGB, FGG, FN1, GC, GPLD1, GSN, HBG1, HBG2, HPX, HRG, IGFALS, IGFBP2, ITIH1, ITIH2, ITIH3, ITIH4, JCHAIN, KLKB1, KNG1, KRT1, KRT10, KRT2, KRT9, LGALS3BP, LRG1, LUM, MBL2, ORM1, ORM2, PGLYRP2, PI16, PLG, PON1, PROS1, RBP4, SAA4, SERPINA1, SERPINA3, SERPINA4, SERPINA6, SERPINA7, SERPINC1, SERPIND1, SERPINF1, SERPINF2, SERPING1, TF, TGFBI, TTR, VASN, VTN, VWF
Column: pr500587x_si_003.xlsx-HumanPlasmaProteome-Gene_names
Caption: pr500587x_si_003.xlsx

Genes (185): A1BG, A2M, ACAN, ACTA1, ACTB, ACTN1, AFM, AGT, AHSG, AKAP17A, ALB, AMBP, ANK1, ANXA1, ANXA5, AOC3, APOA1, APOA2, APOA4, APOB, APOC2, APOC3, APOD, APOE, APOM, AZGP1, B2M, BLVRB, C1QA, C1QC, C1R, C2, C4A, C4BPA, C4BPB, C5, C6, C7, C8A, C8B, C8G, C9, CA1, CA2, CA3, CALM1, CAT, CD109, CD14, CD47, CD5L, CFB, CFD, CFH, CFI, CFL1, CFP, CILP2, CLEC3B, CLU, COL2A1, COL6A3, COMP, CP, CPB2, CPN1, CPN2, CR2, CRISP3, CST3, CSTB, CUTA, CYTL1, DENND11, ECM1, EFEMP1, ENO1, EPB41, EPB42, F10, F12, F2, F9, FABP4, FETUB, FGB, FN1, FOLR1, GAPDH, GC, GDI2, GPI, HBB, HGFAC, HP, HPX, HRG, HSP90AB1, IGFBP6, ITIH1, ITIH2, ITIH3, ITIH4, JCHAIN, KLK3, KNG1, KRT10, KRT14, KRT18, KRT3, KRT75, LBP, LCP1, LRG1, LTF, LUM, MIF, MMP3, MRC2, MYOC, NCKAP5, NME2, OGN, PARK7, PCOLCE, PEBP1, PF4, PFN1, PGK1, PGLYRP2, PLG, PON1, POSTN, PPIA, PRDX1, PRDX2, PRDX6, PRG4, PROC, PTMA, QSOX1, RAD23A, RAN, RANBP1, RBM17, RBP4, RHAG, RNASE4, SAA4, SBSN, SCN2A, SELENBP1, SELENOP, SERPINA1, SERPINA5, SERPINA6, SERPINA7, SERPINC1, SERPIND1, SERPINF1, SERPINF2, SLC4A1, SNCG, SOD1, SOD3, SPTB, TAGLN2, TGFBI, THBS1, TKT, TLN1, TMSB4X, TPI1, TPM3, TTR, TUBA4A, TUBB, TXN, UBA52, VCAN, VIM, YWHAB, YWHAG, YWHAZ, ZSWIM9
Column: pr500587x_si_002.xlsx-supp_table_ugur9-Gene_Symbol
Caption: pr500587x_si_002.xlsx

Genes (209): A1BG, A2M, ACAN, ACTA1, ACTB, ACTG1, ACTN1, AFM, AGT, AHSG, AKAP17A, ALB, AMBP, AMY1B, ANK1, ANXA1, ANXA5, AOC3, APOA1, APOA2, APOA4, APOB, APOC2, APOC3, APOD, APOE, APOH, APOM, AZGP1, B2M, BLVRB, BTD, C1QA, C1QB, C1QC, C1R, C2, C3, C4A, C4BPA, C4BPB, C5, C6, C7, C8A, C8B, C8G, C9, CA1, CA2, CA3, CALM3, CAMP, CAT, CD109, CD14, CD47, CD5L, CFB, CFD, CFH, CFI, CFL1, CFP, CILP2, CLEC3B, CLU, COL2A1, COL6A3, COMP, CP, CPB2, CPN1, CPN2, CR2, CRISP3, CST3, CSTB, CUTA, CYTL1, DENND11, ECM1, EFEMP1, ENO1, EPB41, EPB42, F10, F12, F2, F9, FBLN1, FCN1, FETUB, FGA, FGB, FGG, FN1, FOLR1, GC, GDI2, GPI, HABP2, HBA1, HBB, HGFAC, HP, HPX, HRG, HSP90AB1, IGFALS, IGFBP6, IGLL1, ITIH1, ITIH2, ITIH3, ITIH4, JCHAIN, KLKB1, KNG1, KRT10, KRT14, KRT18, KRT3, KRT33A, KRT75, LBP, LCP1, LDHAL6A, LGMN, LRG1, LTF, LUM, MIF, MMP3, MRC2, MYOC, NCKAP5, NME1-NME2, OGN, ORM2, PARK7, PCOLCE, PDIA3, PEBP1, PEPD, PF4, PFN1, PGK1, PGLYRP2, PLG, PON1, POSTN, PPIA, PRDX1, PRDX2, PRDX6, PRG4, PROC, PROS1, PTMA, PZP, QSOX1, RAD23A, RAN, RANBP1, RBM17, RBP4, RHAG, RNASE4, SAA4, SBSN, SELENBP1, SELENOP, SERPINA1, SERPINA3, SERPINA5, SERPINA6, SERPINA7, SERPINC1, SERPIND1, SERPINF1, SERPINF2, SERPING1, SHBG, SLC4A1, SNCG, SOD1, SOD3, SPTB, TAGLN2, TGFBI, THBS1, THBS4, TKT, TLN1, TMSB4X, TPI1, TTR, TUBA4A, TUBB, TXN, UBA52, VCAN, VIM, VTN, YWHAB, YWHAG, YWHAZ, ZSWIM9
Column: pr500587x_si_002.xlsx-supp_table_ugur9-Human_Orthologue
Caption: pr500587x_si_002.xlsx

Genes (209): A1BG, A2M, ACAN, ACTA1, ACTB, ACTG1, ACTN1, AFM, AGT, AHSG, AKAP17A, ALB, AMBP, AMY1B, ANK1, ANXA1, ANXA5, AOC3, APOA1, APOA2, APOA4, APOB, APOC2, APOC3, APOD, APOE, APOH, APOM, AZGP1, B2M, BLVRB, BTD, C1QA, C1QB, C1QC, C1R, C2, C3, C4A, C4BPA, C4BPB, C5, C6, C7, C8A, C8B, C8G, C9, CA1, CA2, CA3, CALM3, CAMP, CAT, CD109, CD14, CD47, CD5L, CFB, CFD, CFH, CFI, CFL1, CFP, CILP2, CLEC3B, CLU, COL2A1, COL6A3, COMP, CP, CPB2, CPN1, CPN2, CR2, CRISP3, CST3, CSTB, CUTA, CYTL1, DENND11, ECM1, EFEMP1, ENO1, EPB41, EPB42, F10, F12, F2, F9, FBLN1, FCN1, FETUB, FGA, FGB, FGG, FN1, FOLR1, GC, GDI2, GPI, HABP2, HBA1, HBB, HGFAC, HP, HPX, HRG, HSP90AB1, IGFALS, IGFBP6, IGLL1, ITIH1, ITIH2, ITIH3, ITIH4, JCHAIN, KLKB1, KNG1, KRT10, KRT14, KRT18, KRT3, KRT33A, KRT75, LBP, LCP1, LDHAL6A, LGMN, LRG1, LTF, LUM, MIF, MMP3, MRC2, MYOC, NCKAP5, NME2, OGN, ORM2, PARK7, PCOLCE, PDIA3, PEBP1, PEPD, PF4, PFN1, PGK1, PGLYRP2, PLG, PON1, POSTN, PPIA, PRDX1, PRDX2, PRDX6, PRG4, PROC, PROS1, PTMA, PZP, QSOX1, RAD23A, RAN, RANBP1, RBM17, RBP4, RHAG, RNASE4, SAA4, SBSN, SELENBP1, SELENOP, SERPINA1, SERPINA3, SERPINA5, SERPINA6, SERPINA7, SERPINC1, SERPIND1, SERPINF1, SERPINF2, SERPING1, SHBG, SLC4A1, SNCG, SOD1, SOD3, SPTB, TAGLN2, TGFBI, THBS1, THBS4, TKT, TLN1, TMSB4X, TPI1, TTR, TUBA4A, TUBB, TXN, UBA52, VCAN, VIM, VTN, YWHAB, YWHAG, YWHAZ, ZSWIM9
Column: pr500587x_si_002.xlsx-supp_table_ugur9-Human_Orthologue_Symbol
Caption: pr500587x_si_002.xlsx

Paper: PMC4184458
